Paper: PMC12575888
Gene lists read by software from the paper's tables and supplementary files (Rummagene). Names were converted to human gene symbols, whatever the organism studied; row order is not kept.

Column: 18_2025_5868_MOESM2_ESM.docx-0-Gene
Genes (6): CITED4 DDIT4L MYH6 MYH7 NPPA NPPB
